Paper: PMC411062
Source: Rummagene, which extracts columns of genes from supplementary tables. Genes are given as human symbols even where the study used another organism, and not in the table's order.

Column: 1479-5876-2-8.nxml--Gene
Caption: Several Ly-6 superfamily genes in addition to CD177 have been found in humans (Table **3**)  Human genes belonging to Leukocyte Antigen 6 (Ly-6) gene super familyCD59PSCASLURP-1 (ARS B)SLURP-2E-48 (LY6D)RIG-ELY6HLYGKGMLSP-10SAMP14CD177uPAR
Genes (9): ACRV1 CD177 CD59 GML LY6E LY6H PSCA SLURP2 SPACA4
